Paper: PMC12509692
Gene lists read by software from the paper's tables and supplementary files (Rummagene). Names were converted to human gene symbols, whatever the organism studied; row order is not kept.

Column: ijbsv21p5609s1.pdf-6-Column1
Genes (57): RIN2 NLRX1 NR2C2AP NDRG1 UCHL1 FN1 PTGES COL1A1 BNIP3L OCIAD2 TMED3 SP100 LRRC15 TSLIG1 PRXL2A INHBA MAP3K4 IFI30 KCTD3 LCP1 FCGRT KATNA1 FOXC2 GPNMB UPP1 SDHAF4 PDCD4 ANLN MAPK13 HELZ2 COL1A2 CORO2A FHOD3 ANPEP LRCH4 LUZP1 FN3K PAGR1 DPP4 PDF PREX1 CTSA DNTTIP2 DSP ISG15 MOCOS NAMPT DUSP15 SFT2D3 SPARC ACP6 MME STAT1 PDLIM5 ABI3BP LIMA1 LGALS1

Column: ijbsv21p5609s1.pdf-6-TAGLN
Genes (58): LHPP MOCS2 PLSCR1 CREB3L1 NMI TRAFD1 CNN1 TNFRSF12A DNAJB4 CBLL1 A2M CCN1 POSTN SPDL1 CCN2 CDCA3 ESM1 NEXN H1-3 IRF9 PZP AKIRIN2 HMGCS1 ANAPC13 LXN IFI44L LMO7 RHOBTB3 FGD4 GBP1 FOSB HLA-B IFIT1 CLSPN THBS1 IL6ST TRIM14 TUFT1 SYNM IFI35 RND3 FAM107B RHOB SLC30A1 IFIT3 PRR3 SAMHD1 GPATCH11 PALLD DDAH1 METAP2 SPRY4 OAS2 IFIT2 F3 FGF1 TJP2 IGFBP3

Column: ijbsv21p5609s1.pdf-7-Unnamed_1; ijbsv21p5609s1.pdf-8-Unnamed_1
Genes (44): SMAD4 AR YBX1 NFKB2 MBD2 SRF GATA6 EP300 USF2 CEBPD PPARG RARB ATF3 NR5A1 ZEB1 JUN YY1 AHR NR0B2 MYC TCF4 IRF1 NR4A1 STAT3 POU5F1 IRF3 KAT7 E2F4 REL ETV4 NR1H2 SMAD3 TAF1 SMAD2 HNF4A HES1 FOS STAT1 CLOCK IRF2 STAT2 NFKB1 STAT6 NOTCH1
